Paper: PMC5685695
Source: Rummagene, which extracts columns of genes from supplementary tables. Genes are given as human symbols even where the study used another organism, and not in the table's order.

Column: oncotarget-08-89607-s003.docx-0-Gene_symbols
Caption: gene set (55 genes) and a down-regulated gene set (33 genes) (Figure 3B and **Supplementary Table 4**)
Genes (88): ADAM12 ADM ADRA2A ANXA1 ANXA2 B3GNT5 BCL11B CALCRL CAMK2B CCL27 CDH13 CDH18 CDH2 CDH4 CDH6 CDKN2A CDKN2B CHI3L1 COL11A1 COL16A1 COL4A2 COL5A2 COL9A3 CPEB3 CXCL11 CXCL12 CXCL8 DCX DNM3 DPP4 EGFR EMP3 ENPP2 EPHB1 ETV4 F3 F5 FABP7 FGF12 FGF13 FGF9 GALNT13 GALNT14 GALR1 GNAI1 GPR17 GRB10 GRM1 IGFBP3 ITGA3 ITGA7 KCNJ3 LAMA2 LGALS1 LGALS3 LPAR4 MEOX2 NES NOS2 NPY P2RY1 PDGFA PDGFD PLA2G2A PLA2G5 PLAT POSTN PTX3 RCAN1 RGS6 SH3GL2 SH3GL3 SOCS2 SOX4 SPRY1 SPRY2 SSTR1 SULF1 SV2C TGFB2 TIMP1 TNC TRIP12 VASN VAV3 VEGFA VIM VIPR2

Column: oncotarget-08-89607-s007.xlsx-Sheet1-Unnamed_1
Caption: were up- and down- regulated in the IA-like vs. IO-like tumors (Figure 4D, and **Supplementary Table 10**)
Genes (70): ACACA ANXA1 BAK1 BAX BCL2L1 BRAF CASP9 CAV1 CCNB1 CCND1 CCNE2 CDH1 CDH3 CDKN1A CDKN1B CHEK2 COL6A1 CTNNA1 DIABLO DVL3 EEF2K EGFR EIF4E EIF4EBP1 ERBB2 ERBB3 ERCC1 ERRFI1 ESR1 FN1 FOXO3 IGF1R IGFBP2 INPP4B JUN KDR KIT LCK MAP2K1 MAPK14 MAPK8 MAPT MSH2 MSH6 MTOR MYC NF2 NOTCH3 PDK1 PEA15 PGR PRKAA1 PTCH1 PTGS2 PTK2 PXN RPS6 RPS6KB1 SMAD1 SMAD3 SRC STAT3 STMN1 TP53 TSC2 VASP WWTR1 XIAP YAP1 YBX1

Column: oncotarget-08-89607-s005.xlsx-IO_GBMs-The_significantly_mutated_genes_in_the_IO-like_GBMs
Caption: significantly mutated in the IO-like and IA-like clusters, and 25% and 52% are cluster-specific (**Supplementary Table 8**)
Genes (298): ABCG8 ABR ADAMTS9 ALDOC ALK AMBN AMPD2 ANAPC4 AOC2 ARL13A ARNT ASAP2 ATP5MC1 ATP6V1C1 ATP9B ATRX AVIL B3GLCT B3GNT8 BANP BID BLMH BMF BRPF1 BUD31 CACNB3 CACNG5 CAPN6 CCDC158 CCDC190 CCDC191 CCR9 CD163L1 CDC27 CDH19 CDHR5 CELA2B CHMP1B CHST6 CIAO1 CIDEA CLIP2 CNOT4 CNTD1 CNTN2 COCH COL7A1 CORO2A CPN2 CPSF3 CRLF1 CRYBA2 CSF2RA CUX2 CYP1A2 CYP4F12 DAG1 DBT DCST2 DDR2 DHDDS DIS3L2 DNAAF10 DNAJC11 DNAJC8 DOCK8 DZIP1L E2F4 ECE2 EDA EDN1 EDN2 EFEMP2 EGFR EIF2A EIF3K ENPP6 EPHB2 ETV5 EXOSC2 FAM169A FAM180A FAM53C FAM90A1 FBLN1 FBXO24 FGD3 FHL3 FIBP FKBP4 FLII FOXA3 FOXRED1 FRMD8 FRS3 FSTL4 FUT6 GALC GAS2L2 GATC GDPD5 GFI1B GIMAP8 GJD4 GPC1 GPR6 GPSM3 GRHPR GRK6 GRSF1 HAO1 HAVCR1 HCN3 HDX HMGCS1 HOXA7 HRC HSPG2 ICAM5 IDH1 IHO1 IL12A IL27RA INO80B ISLR2 ITGA10 ITPRIP ITSN2 IVD IWS1 JARID2 JUNB KALRN KCND3 KCNJ3 KCNS2 KDM6B KIF3C KRT7 KRTAP5-5 LAD1 LAMB3 LANCL2 LATS1 LCA5L LEFTY1 LEFTY2 LGMN LHX4 LIMCH1 LMTK2 LY6K LZTS2 MAD2L2 MARK2 MEGF9 MFGE8 MGST3 MINDY1 MLPH MLST8 MMEL1 MPI MRPL21 MRPS21 MUC20 MYL5 MYO9B NAALADL1 NACC2 NAXD NF1 NIBAN3 NPBWR2 NR1H3 NUP42 NUP93 NWD1 ODAD3 OGFOD1 OLFML3 OPN5 OR10AD1 OR10H3 OR4N4 OR4N5 OSR2 PCDHGC5 PCK1 PCOLCE PFAS PHF10 PHLPP2 PI15 PIK3R1 PIWIL3 PKD2L2 PLEC PPFIA3 PPFIBP2 PPOX PRR21 PSEN1 PTCD2 PTCD3 PTEN PTH2R PTPRN2 PUF60 RAB21 RAB6C RAVER1 RB1 RERGL RFPL3 RGR RGS9 RNF40 ROMO1 ROR2 RORA RUNDC3B SAP130 SEMA3F SEMA6C SERINC2 SFRP4 SH3KBP1 SIK2 SLC13A2 SLC22A10 SLC24A1 SLC26A3 SLC2A4 SLC5A11 SLC6A12 SLC6A14 SLC6A6 SLC6A7 SLIT1 SNRK SOSTDC1 SP4 SPRYD4 SPZ1 SRP19 SRRT SSTR4 ST6GALNAC5 STIL STYK1 SUSD3 TESMIN TEX55 TGM7 THBS2 THRB TMED6 TMEM116 TMEM183A TMEM45B TMEM59 TMIGD2 TOE1 TOM1 TOPBP1 TP53 TP53BP1 TRIM39 TSHZ3 TSPAN11 TSPAN31 TSPOAP1 TUBGCP3 UBE2N UBL4A UBR4 UGGT1 UGT2A1 VARS1 VCL VKORC1L1 VTI1A VWCE WNT3 XPO7 ZBTB12 ZBTB3 ZC3H15 ZEB2 ZNF277 ZNF329 ZNF511 ZNF512 ZNF594 ZNF668 ZNF711 ZNF800

Column: oncotarget-08-89607-s005.xlsx-IA_GBMs-The_significantly_mutated_genes_in_the_IA-like_GBMs
Caption: significantly mutated in the IO-like and IA-like clusters, and 25% and 52% are cluster-specific (**Supplementary Table 8**)
Genes (470): ABCA2 ABCC10 ABCG8 ABR ACSM4 ADAMTS9 ADGRD1 AKAP6 ALDOC ALK AMBN AMPD2 ANAPC4 ANKRD52 ANKRD55 AOC2 APOL2 ARHGAP5 ARL13A ASS1 ATG2B ATP10D ATP5MC1 ATP6V1C1 ATP9B B3GNT8 BACH2 BANP BBS4 BEND7 BICD1 BID BRAP BRD8 BRPF1 BTNL9 BUD31 CACNA1D CACNA1S CACNB3 CACNG5 CAMK2A CAMK2B CAMTA1 CAPN6 CARMIL2 CBARP CCDC158 CCDC190 CCDC191 CCDC92 CCNB1 CCR9 CDAN1 CDC16 CDC42EP2 CDHR5 CDKL4 CDKN2C CERCAM CGN CHMP1B CHST14 CHST6 CIAO1 CIBAR2 CLCNKA CNGA2 CNOT4 CNTD1 CNTN4 COG7 COL12A1 COL7A1 CORO2A CPN2 CPSF3 CRAT CRLF1 CRYBA2 CUX2 CXXC5 CYP11B1 CYP11B2 CYP1A2 CYP26A1 CYP4F12 DBT DCST2 DDX24 DGKE DHDDS DIAPH1 DIS3L2 DLX4 DNAAF10 DNAJC11 DNAJC8 DNMT3B DOCK8 DOLK DPAGT1 DZIP1L E2F1 E2F4 EDA EDN1 EGFR EGR1 EIF2A EIF3K ENGASE EPHB2 ERLIN1 ETV5 FAM169A FAM178B FAM180A FAM53C FAM90A1 FARP2 FBXO15 FBXO24 FBXO34 FCGBP FGD3 FGFR3 FHL3 FIBIN FKBP9 FMN1 FOXA3 FOXRED1 FRS3 FSTL4 FUT6 FXR1 GABRA6 GABRR2 GALC GAS2L2 GATC GCNT2 GDF15 GDPD2 GEM GFI1B GIMAP8 GJD4 GOLM1 GPC1 GPR107 GPR137 GPR146 GPR162 GPR6 GPSM3 GRHL3 GRHPR GRIK1 GRK4 GRSF1 H1-3 HAO1 HAVCR1 HDX HEXA HEXD HINFP HMGCR HMGCS1 HOXA11 HOXA7 HRC HSPA5 HSPG2 HTR5A IFT122 IHO1 IL12A IL22RA1 IL27RA INHBC INO80B IPO5 IRS4 IRX4 ITPRIP ITSN2 IVD IWS1 JAG1 JARID2 JPH2 JUNB KALRN KAT2B KCND3 KCNE2 KCNJ3 KCNS2 KDM6B KEL KIAA0232 KIF3C KLF2 KLHL22 KLHL28 KMO KRT24 KRTAP4-11 LAD1 LAMB3 LANCL2 LATS1 LCP1 LEFTY1 LEFTY2 LHX4 LMTK2 LPAR2 LRTM2 LZTR1 LZTS2 MAD2L2 MAEA MAK MAN2A1 MAN2B2 MAP3K15 MARK1 MARK2 MAT2A MEGF9 MFGE8 MFSD6 MGST3 MICAL1 MICAL2 MLPH MLST8 MMEL1 MOCS3 MPDU1 MRGPRX2 MRPL10 MRPL21 MRPS21 MUC6 MXD4 MYL5 MYO5C MYO9B MYOCD NAALADL1 NACC2 NAXD NCKAP1L NCOA5 NDOR1 NEBL NEIL1 NF1 NFATC2 NFIX NIBAN3 NISCH NLN NOS3 NOTCH2 NPBWR2 NPHS1 NPY2R NR1H3 NR1I3 NUDCD3 NUP42 NUP93 NWD1 NXPH3 ODAD3 OGFOD1 OLFML3 OPN5 OR10H3 OR10H4 OR11H12 OR2M2 OR4N4 OR4N5 OSR2 OTOP1 OTX1 PANX3 PAQR4 PAQR9 PARP8 PCDH7 PCDH8 PCK1 PCOLCE PCYOX1 PFAS PGAP6 PGM2 PGS1 PHLPP2 PI15 PIK3CA PIK3R1 PIM1 PKD2L2 PKP3 PLA2G2A PLEC PLXNB2 PLXNC1 POLR1A POLR3E POLR3F POU6F1 PPAN-P2RY11 PPFIA4 PPFIBP2 PPOX PPP1R12C PRICKLE2 PRKCSH PROKR2 PSEN1 PSMD2 PTCD2 PTEN PTPN14 PTPRN2 QTRT1 RAB38 RAB6C RALGAPB RASGRP4 RB1 RBP3 RFPL3 RGR RHD RNF26 RNF43 ROBO4 ROR2 RORA RPL5 RPN2 RPSA RPUSD2 RRS1 RSRP1 RUNDC3B S100A1 SAP130 SEMA6C SERINC2 SF3A3 SFRP4 SH2B1 SH3KBP1 SIK2 SLC13A2 SLC24A1 SLC26A3 SLC27A2 SLC2A4 SLC45A2 SLC49A4 SLC5A3 SLC6A12 SLC6A14 SLC9A5 SLIT1 SNX19 SOSTDC1 SP4 SPZ1 SRP19 SRRT SSTR4 ST6GALNAC5 STAG2 STRADA STYK1 SULT1B1 SUSD3 SYNGAP1 SYNPO TBP TBXT TCTN3 TENT5C TESMIN TEX55 TGM7 THBS2 THRB TIFA TLCD1 TMED6 TMEM116 TMEM183A TMIGD2 TMPRSS6 TMPRSS9 TNC TNFRSF12A TNPO2 TOE1 TOM1 TOPBP1 TP53 TRIM39 TSLIG3A TSPAN11 TSPAN31 TSPOAP1 TTBK1 TTBK2 TTC13 TUBGCP3 TUFM UBE2N UBL4A UBXN7 UGGT1 UGT2A1 USF1 USF3 USP20 VARS1 VCX VKORC1L1 VTI1A VWA3B VWCE WDR81 WHR1 WNT3 WRAP53 XPO7 ZBTB10 ZBTB12 ZBTB3 ZBTB39 ZBTB44 ZC3H15 ZC3H3 ZC3H7B ZEB2 ZFX ZNF268 ZNF284 ZNF311 ZNF329 ZNF416 ZNF511 ZNF512 ZNF668 ZNF711 ZNF790 ZNF800 ZNF831 ZNRF3 ZP4
